Paper: PMC8053808
Gene lists read by software from the paper's tables and supplementary files (Rummagene). Names were converted to human gene symbols, whatever the organism studied; row order is not kept.

Column: main.nxml--Antibodies_-_FACS_staining_Day10
Caption: CD10CD11bCD14CD19CD20CD33CD34CD45CD45RACD127 (IL7R)CD335IgM (option for CD20)7-Aminoactinomycin D (7-AAD)
Genes (5): SPN, CD33, PTPRC, CD34, PECAM1

Column: main.nxml--Antibodies_-_FACS_staining_Day_31
Caption: CD10CD11bCD14CD19CD20CD33CD34CD45CD45RACD127 (IL7R)CD335IgM (option for CD20)7-Aminoactinomycin D (7-AAD)
Genes (7): PTPRC, CD14, NCR1, CD33, CD34, MME, CD19
